Paper: PMC13589500
Gene lists read by software from the paper's tables and supplementary files (Rummagene). Names were converted to human gene symbols, whatever the organism studied; row order is not kept.

Column: mmc1.pdf-7-Unnamed_0; mmc3.pdf-50-Unnamed_0
Genes (17): CCL2, CCL5, CXCL1, CXCL10, CXCL9, IL10, IL13, IL15, IL17A, IL2, IL3, IL4, IL6, IL7, IL9, LIF, VEGFA
